Paper: PMC12226326
Source: Rummagene, which extracts columns of genes from supplementary tables. Genes are given as human symbols even where the study used another organism, and not in the table's order.

Column: jgo-36-e62-s001.xls-jgo-36-e62-s001-Table_S1_Frequencies_of_mutations_in_homologous_recombination_repair_genes_in_patients_with_nonmetastatic_endometrial_cancer
Genes (10): BRCA1 CDK12 CHEK2 BARD1 RAD51D ATM BRIP1 RAD51C BRCA2 PALB2
